Paper: PMC6343011
Source: Rummagene, which extracts columns of genes from supplementary tables. Genes are given as human symbols even where the study used another organism, and not in the table's order.

Column: 41598_2018_Article_36425.nxml--Primary_Antibody
Caption: miR-181a (p181a) using a lentiviral vector in both the Scp-1 and PASC-1 cells (Fig. **2**)  List of primary antibodies used in western blot analysisPPARGCEBPAFABP4PER3GAPDHSecondary AntibodyMouse anti-rabbitRabbit anti mouse
Genes (5): PER3, GAPDH, PPARG, CEBPA, FABP4
